Gene lists read by software from the paper's tables and supplementary files (Rummagene). Names were converted to human gene symbols, whatever the organism studied; row order is not kept.

Genes (12): ACTB BAX BCL2 GPX4 HMOX1 LAMP2 MAP1LC3A MFN1 PCNA PINK1 TFEB TOMM20
Column: ijms-25-08355.nxml-Table_1-For_Immunofluorescence_Assay

Paper: PMC11313479
